Paper: PMC6452569
Source: Rummagene, which extracts columns of genes from supplementary tables. Genes are given as human symbols even where the study used another organism, and not in the table's order.

Column: Table_3.XLS-AvgTopModelGenes100Lasso_L-NL-Gene
Caption: Unique genes recruited to distinguish the London NL samples in LASSO models. List of genes included in at least one of the 100 London LASSO models in 5-fold cross-validation, specifically for the NL class  Click here for additional data file
Genes (5): C3orf49 CEBPA PER3 TCAF2 TEF

Column: Table_4.XLS-AvgTopModelGenes100Lasso_L-ILEa-Gene
Caption: the L-ILEs class in at least one of the 100 LASSO models (Supplementary Tables S2–**S4**)  Unique genes recruited to distinguish the London ILEa samples in LASSO models. List of genes included in at least one of the 100 London LASSO models in 5-fold cross-validation, specifically for the ILEa class  Click here for additional data file
Genes (8): ABT1 APLN GEMIN7 GRPR KLK13 NDST3 NFYC VEPH1

Column: Table_1.XLS-MedPvalFC_MyoTissueStudies_log2-Gene
Caption: genes (124 increased and 2 decreased) that were differentially expressed in all comparisons [see **Supplementary Table S1**]  Hundred and twenty six high-confidence gene set. Gene name, median log2(fold change), and median adjusted p-value for all 126 genes found to be significantly differentially expressed in the sample group comparisons W-IL vs. W-NL, D-IL vs. D-NL, L-ILEa vs. L-NL, and L-ILEs vs. L-NL  Click here for additional data file
Genes (126): ADAM8 ADAMTS9 ADM ALPL ANGPTL4 ANPEP AQP9 BCL3 BMP2 CCL11 CCL2 CD55 CEBPB CEBPD CEMIP2 CHSY1 CLEC5A CSF3 CSF3R CSRNP1 CXCL2 CXCL6 CXCL8 CXCR1 CXCR2 DIO2 DIO3 DUSP5 ELL2 ETS2 FCGR3B FCN1 FFAR2 FGR FOSL1 FPR1 FPR2 GADD45A GCA GFPT2 GK GREM1 GTPBP4 HBEGF HIF1A HK2 IER3 IL1B IL1RN IL4R IL6 IL7R ITGAX ITPRIP KRT34 LCP1 LDLR LEFTY2 LIF LILRA5 LILRB3 LMCD1 LMNB1 LRG1 MAFF MAP3K8 MCEMP1 MMP25 MNDA MT1X MT2A MTHFD2 MXD1 MYC MYO1G NAMPT NCOA7 NFE2 NFKB2 NFKBIA NNMT NOCT OSM PFKFB3 PIM1 PLAUR PNP PPP1R3C PPP2R2C PROK2 PTGES PTGS2 PTPRE RARRES1 RDH10 RGS16 RNF149 RUNX1 S100A12 S100A8 S100A9 SBNO2 SDS SELE SELL SERPINA1 SERPINB8 SERPINE2 SIPA1L2 SLA SLC16A10 SLC39A14 SLC7A5 SOCS3 SOD2 SORL1 SPHK1 STEAP1 TNFAIP3 TNFAIP6 TREM1 TRIB1 UAP1 UGCG UPP1 ZC3H12A

Column: Table_6.XLS-AvgTopModelGenes100EN_Detroit-Gene
Caption: Unique genes recruited in Detroit EN models. List of genes included in at least one of the 100 Detroit EN models in 5-fold cross-validation  Click here for additional data file
Genes (91): ADGRG6 ADORA2B AEBP1 AMPH ANGEL2 ANK3 ARID4B ASAH2B ATP9B BNIP5 C11orf91 C16orf86 C6 CALHM6 CCDC171 CDC14C CEND1 CHCHD4 CLK2 COPS7B CYP4B1 DBP DCBLD1 DKK1 DNAI7 DPM2 DRG1 EIF4E1B ERMN FAN1 FKBP5 GCOM1 GID4 GPR37 GREM1 H3C4 HOXA11 HTR3D IGFBP6 ITPRID2 KCNG3 KDELR2 KLHDC9 KLK7 KRT17 KRT6A LIAT1 LRRC3 LYSMD4 MITF MS4A4A NUP98 OR1N2 PABIR1 PAFAH1B2 PAQR8 PCDHGA6 PCDHGB1 PDE3A PLEK2 PRKG1 PTGER4 RERG RPS6KL1 SCN3B SCPEP1 SFRP1 SH2D1A SHMT2 SIMC1 SLITRK4 SLX9 SPRED3 SRMS SRPX STRBP SUFU TAGLN3 TCTA TLR7 TNNI3K TPPP VMA21 WNK3 ZBTB26 ZC2HC1C ZFHX3 ZNF189 ZNF235 ZNF655 ZNF681

Column: Table_5.XLS-AvgTopModelGenes100Lasso_L-ILEs-uniq_genes
Caption: one of the 100 EN models, 32 of which were selected in all models (**Supplementary Table S5**)  Unique genes recruited to distinguish the London ILEs samples in LASSO models. List of genes included in at least one of the 100 London LASSO models in 5-fold cross-validation, specifically for the ILEs class  Click here for additional data file
Genes (11): ANKRD11 CHRNB2 CYB561D1 DDX59 FGF17 GOT2 IFT43 MAP2K1 PGAM2 SLC22A16 SPAG17

Column: Table_2.XLS-AvgTopModelGenes100EN_Warwick-Gene
Caption: EN model, and 22 of the genes were selected in all 100 EN models (**Supplementary Table S2**)  Unique genes recruited in Warwick EN models. List of genes included in at least one of the 100 Warwick EN models in 3-fold cross-validation. Column 1 provides the gene name, column 2 the percentage of model for which the gene was recruited (95 = 95 of 100 models), and column 3 the average coefficient of the gene for models in which it was recruited  Click here for additional data file
Genes (138): ABLIM3 AJUBA ALDH1A2 ALX3 AMPD2 ARHGEF6 ASTN2 ATP1B3 ATP8A1 BCAS1 BEND7 C1QTNF7 C1orf21 CAB39L CAV1 CAV2 CCR7 CD109 CDK6 CHST6 CLK2 CLSTN3 CNN2 CRYZ CSMD2 CYP2U1 DCK DCLRE1A DHRS13 DNAJB11 DTNA DUSP6 EBPL EMX2 ENC1 ENPP1 ENTREP1 EPB41L1 EPM2A FBXO8 FDPS FKBP11 FPGS FUS FZD4 GGCT GLYCTK GNL3 GPR68 GUCY1A2 H1-0 HDAC3 HERPUD1 HM13 HNRNPH1 HNRNPL HSD17B13 IFITM3 IQCB1 JCAD JPT1 KANK1 KDM2B KLF12 LAMA1 LGR4 LILRB1 LINGO2 MACROH2A1 MAP3K4 MARCHF8 MARCKSL1 MEAF6 MFAP2 MITF MLKL MMP19 MOGS MSC MTERF4 MYL3 NLRP6 NOL12 NONO NXPH3 OLFML2A OSGIN2 P3H1 PABPC1L PALMD PCDH18 PCYOX1 PDE8A PITPNC1 PLK3 PRSS23 PTGER3 PTPN2 PTPRO PXMP4 RABGGTB RAI2 RCC2 RELT RIBC1 RNF14 RPSA2 SASH1 SCARF1 SDC1 SEC23B SEC61A1 SGK1 SGPP2 SH3D19 SLC43A3 SLC8B1 SMAGP SNN SOCS3 SPHK1 SRBD1 STXBP4 SUMF1 SYT6 SYTL2 TBL2 TEDC2 TMEM200B TMOD2 TSPAN5 UTP11 WDPCP WDR46 XBP1 ZC3H6 ZDHHC3 ZIK1
